Paper: PMC7937588
Gene lists read by software from the paper's tables and supplementary files (Rummagene). Names were converted to human gene symbols, whatever the organism studied; row order is not kept.

Column: 40268_2020_334_MOESM2_ESM.xlsx-Sheet1-Unnamed_1
Caption: Supplementary file2 (XLSX 14 kb)
Genes (30): CD22, OR2M7, F5, CLEC10A, KRTAP6-2, MTPAP, PLCG2, S100A12, NCF1, KRT35, IL12RB2, PGLYRP1, DNM3, SLCO4C1, CAMK1D, GNG5B, FNBP1L, DAPK2, IKZF2, HS3ST6, CLEC17A, ATP11A, CLEC4C, MMP9, CDA, TMEM176A, SLC6A16, UBE2O, TCF7L2, LTA4H
